Paper: PMC5438360
Source: Rummagene, which extracts columns of genes from supplementary tables. Genes are given as human symbols even where the study used another organism, and not in the table's order.

Column: 41598_2017_Article_2294.nxml--Biological_process
Caption: exercise induced adaptations (such as energy metabolism and immune response) are listed in Table **4**  The predicted targets of miR-532 and the involved biological processes analyzed by Gene OntologyGeneration of precursor metabolites and energy (GO: 0006091)PYROXD1ERO1LCarbohydrate metabolic process (GO: 0005975)NMUR2CSARSJPPP1R3ASIARSGCDK6PPP1R3DLipid metabolic process (GO: 0006629)NR2C2Tricarboxylic acid cycle (GO: 0006099)Immune response (GO: 0006955)IL6STNCF2NFKB1TNFRSF1BGBP1SESTD1
Genes (17): CDK6, NR2C2, ARSJ, IL6ST, NFKB1, PYROXD1, ERO1A, SI, GBP1, SESTD1, PPP1R3D, TNFRSF1B, NCF2, CS, ARSG, PPP1R3A, NMUR2
